Paper: PMC12662417
Gene lists read by software from the paper's tables and supplementary files (Rummagene). Names were converted to human gene symbols, whatever the organism studied; row order is not kept.

Column: medi-104-e46084-s001.docx-1-Endothelial_cells
Genes (15): TM4SF18, TMEM26, VWF, USHBP1, C6orf141, ACKR1, EXOC3L2, EMCN, DPRX, BTNL9, CCDC178, CLEC4F, VIP, SELE, NPR1

Column: medi-104-e46084-s001.docx-1-Fibroblasts
Genes (18): LRRC15, SGCD, OPN4, BMP5, COL11A1, TMEM74B, AGAP2, TBX2, PTGFR, DEFB124, SLC38A11, GLRB, PDGFRA, MMP3, SCN3A, CCL11, ADARB2, IP6K3

Column: medi-104-e46084-s001.docx-1-Monocyte
Genes (17): CLEC10A, S100A12, ADAM28, CLEC5A, ARHGAP45, CD163, FCN1, TREM2, FOLR3, TFEC, RNASE2, CYSLTR2, VENTX, SIGLEC9, TNFSF8, FPR3, LILRA6
